Paper: PMC9297641 (part 74 of 92)
Source: Rummagene, which extracts columns of genes from supplementary tables. Genes are given as human symbols even where the study used another organism, and not in the table's order.

Column: 12920_2022_1306_MOESM3_ESM.xlsx-GO_gene_sets_used_in_the_GSEA-Unnamed_237
Caption: Additional file 3. GO and KEGG gene sets used in the GSEA
Genes (460): RANBP3, FOXP1, KBTBD7, CASP8, SULF2, BCAR3, SLC12A5, TGFB1, SLIT2, SAA1, RNASEH1, USP26, FOXH1, ENPP1, MAPK8IP1, ACADVL, GTPBP1, SYVN1, PTGER3, RPS20, TG, PDE6D, BCR, IL7, MAP2K7, AXL, DGCR6, CCL3L1, DPYSL5, UBE2G2, ALDH3A2, GATA1, CD19, TRIM41, SERPINF1, SLC25A1, ALDH6A1, COL4A4, MAP3K12, SEMA4A, EVC2, TAF6, SNRPN, IFT20, GDAP2, COL1A2, MATR3, DKK1, BLM, RPH3AL, PSMD9, NR1H4, ME2, COL18A1, KCNK4, UROD, IL2RA, CHMP4C, ECHDC3, SNRPB, BMP5, PLA2G4A, PPP4R1, BECN1, PDCL3, RIPK1, SOCS5, USP27X, CXCR4, PTK7, CHRNA3, ZMPSTE24, RAI1, PSMD5, PMPCA, DHCR24, RAC3, BUB1B, RHOA, PCBD2, BAX, PEX16, NLGN2, NCALD, PLEKHM1, FADD, YWHAZ, TIE1, CAPZA1, ATRX, CLCN4, LMAN1L, PHKG2, SMARCE1, MYOM1, BCOR, PTPN11, FLNA, FARS2, NR1H2, RNF8, NDUFS2, PGAM2, PTPRC, TSEN34, NCOR1, RASIP1, IER3IP1, CHST3, ADAMTS10, JAG1, ATG5, RPS9, PPIA, CHRNA9, BCL3, RUVBL1, COL11A2, DYNLT1, TYMS, PI3, MAP2K2, UBE3A, POLA1, ADIPOR1, PKN2, OR52E4, CCDC40, ZNF16, SNAP29, NDEL1, JAKMIP2, TRAPPC4, TPM3, PCYT1B, TCF4, DALRD3, PHLDA2, ABCC9, VEGFB, SH2D1A, PPARG, HMGA2, HDAC9, CCDC28B, NOX4, DARS2, RASA1, MYOM2, MYSM1, MRPL50, RDH5, CDKN1C, TRIM56, RDX, PFN1, STUB1, TRIM11, NHERF1, SFTPD, TINF2, CDC6, PRKAG1, TRAF2, CRELD1, PRPF3, ITPKC, BAK1, MTM1, MECP2, PRPS1, NDUFB10, MAPKAPK2, CAV2, PSMD1, TMEM39B, NQO2, CLCN7, HDAC4, PTN, WNT1, MTX2, RAC1, MYH9, MDC1, TBX6, DGAT1, OTX2, NPR2, NTRK1, CTDSPL2, ADAM15, SF3B1, VANGL2, HPS6, CACNA1D, RGS2, DNAH7, NF1, MFN2, MAPK3, CUL4B, P4HB, LFNG, PPP3CB, UPF3A, CASP2, WDR74, BBS4, RDH12, USP18, USP10, PDE4B, ZNHIT3, OCRL, CSPP1, SPN, ZC3H8, SOD1, MARK4, XYLT1, ARSB, TAL1, OVOL2, EXT2, UMPS, SBDS, PIPOX, VIL1, G3BP2, SLC18A2, PLA2G7, RAP2B, C5, TOE1, CEP57, SURF6, NUMA1, CHD7, SLC5A2, PTPRN2, AACS, CXCL12, PRKAA1, ABCD4, PRKAR2B, ACOX1, KCNQ1, DDX3Y, ADNP, RELN, MRPL45, TRRAP, STK11, TTC19, PTDSS2, EBF3, SMAD3, PSMD3, PDE8B, STAT3, NEFH, RAPSN, KIF9, FERRY3, LATS1, PIK3CA, RBCK1, TMEM67, ISCA2, PLCE1, RP2, NF2, HIRA, ZMYND10, SSH1, NKD1, OR51I2, RAC2, CDK5RAP2, MCTP2, RFWD3, ASF1B, NFIB, SORT1, SFRP2, BCAS3, PSMA2, FOXRED1, MMAB, POMT2, FYTTD1, DHX35, GCH1, TCF20, STAT6, CEP192, ATM, PIK3CB, MTRF1L, ERGIC1, CBL, TLR3, EDARADD, SPTA1, PDGFC, HYAL2, ADAM9, PRKDC, VPS13B, RPLP0, SPINT2, SOS1, MKKS, PPP3CA, RARB, PPARA, TNS1, PTGS2, PARD6A, TP53, TSPYL2, MBD2, KLHL7, NDE1, LPXN, IKBKG, RAD51C, RAB33A, MMP8, MYH3, CLEC3B, DYNC2H1, CCL3, CD79A, WWOX, SPATA2, CACNA1B, SLC13A5, ISCU, TBX3, RGL2, ATAD1, PRKACB, WNT6, TGFBR3, DNM2, NECAP1, CACNA1A, PMS1, CACNA1E, PDHX, HEG1, ATP6V1D, SNTA1, COX15, PSMC6, FCHSD1, P2RX5, COL9A1, EP300, CALM1, FLII, CDH2, RLBP1, GJA10, SRI, LIG4, CLDN20, PPM1A, BBS1, SPINT1, TTN, TERF1, WDR45, AK3, NFYC, PTRH2, BMPR2, COL12A1, SLC30A4, NRAS, RYR1, TBXA2R, SEMA4C, MYCN, MBIP, LRRC8E, PPP3CC, ALPL, ARFGAP1, PIK3CG, AP4M1, DIABLO, TCN2, COG1, ACY1, KCNQ3, ACP2, VDAC1, MAP3K7, ALG13, TYROBP, BNIP3, TJP2, CPAP, IQCB1, SOCS6, PIK3C3, ASPM, NEUROD2, NAGK, MLH1, MMP21, PRKACA, BMP1, WNT7B, CD4, SSTR3, SPIRE1, OTUB1, DMD, RPL23, C1QC, TNFRSF10A, TUBA1A, WTAP, CD40, PTTG1, GTF2IRD1, PRG2, HOOK3, RAPH1, DYSF, ZFYVE19, RPS2, BNC1, EXTL3, FZD1, RARA, NDUFA10, TNKS, PLA2G3, TRAK2, NTSR1, GPR68, RAB8B, VPS35, PLSCR1, COL8A2, APH1B, TMEM63A, NIPBL, POFUT3, PRKAR2A, PSME2, POLR2G, C19orf12, ADIPOQ, FBXW7

Column: 12920_2022_1306_MOESM3_ESM.xlsx-GO_gene_sets_used_in_the_GSEA-Unnamed_238
Caption: Additional file 3. GO and KEGG gene sets used in the GSEA
Genes (447): COL9A3, CNOT12, SLC9A1, PHACTR2, MTDH, DMPK, RFC2, FGF23, LRP5, POGZ, CRLF1, LZTS2, KRIT1, MAP2K4, NTN1, TSC1, MYLK, SUPT6H, MRPS18A, CD38, SLC25A4, RAN, CDK5RAP2, LIG4, TEK, NOTCH1, CHD7, PICALM, TYRO3, PDE4B, PIAS2, FBXO38, PPP2R5D, TGFB3, KIF7, ABCG5, MLH1, CDKN2C, SLC22A13, POLDIP3, MRPS28, OR52D1, FANCF, MMP9, CFH, PKHD1, SLC35B3, AQR, EP300, PFN2, ZNF574, COLQ, FANCB, VPS11, CD46, AZGP1, TRIM68, CITED2, DARS2, IFT57, MMP28, SNAP29, VPS35, TUBG1, LRRK1, ACTN2, SDHA, RUNX3, TMEM88, TRIM5, BCHE, OR51E2, TPRKB, RORA, BAX, MATR3, ADAMTS13, RNF146, FANCE, NEU1, SRF, DYNLT1, FKBP14, FANCG, POLG, CCL3, XPC, NTRK2, PIGO, GPR35, STX8, GALNT4, MYO1F, SOD1, FGFRL1, TBX6, CACNA1B, MTFMT, CEP350, P2RX3, ZC3H12A, SHC1, FLT4, MTMR4, AFF4, SGTB, SGPP1, TAS2R3, ITCH, RIC8A, PRKCZ, GDNF, CTHRC1, PHLDB2, SON, PPARD, AKAP1, ADNP, PRKACG, TP53INP2, CA2, BBS1, EIF2AK2, NFE2, PCDHGB6, STIL, TOR1A, ERCC3, MAP2K3, TAOK2, PRKAB1, RPS3, CDH2, AP2M1, RCN3, RBM39, IQGAP1, DCC, IFT54, P2RX7, SEMA6A, BLVRA, ZNF580, NUP88, PSMD1, CAMK1, CCL3L1, CLPB, ITGA3, TFAP2A, NGLY1, PDE5A, SMC3, DVL3, SOS1, ALPL, SUMO1, SEMA3G, CACNB3, MAP1B, BRCA1, NHLH2, ARX, RGS4, VBP1, PPM1B, SPTA1, RPS29, CDKN1C, ATP6AP1, XRN1, FZD3, NFE2L2, F11R, PDGFB, PRPS2, LAMA3, WNT7A, SUPT7L, POLR1D, PDE4C, TRAF3, WRNIP1, GPR55, BCL11B, TRERF1, HPS4, VAMP3, BMP6, STK36, SLIT2, SLC25A23, BAG3, TLN2, ACSBG2, GHRL, ZBTB7B, MYD88, MEF2C, PSMD10, CSPP1, IFT74, SNX3, REN, PAK1, ARID2, NFIB, CHMP6, LBR, PCDHGC3, MBTPS2, RYR2, RARG, TIAM1, TWIST1, SCD5, TRPV2, MRAP, RBM38, PIK3CB, BIN3, BTG2, PDE6D, TMEM38A, TAOK1, ANAPC1, MAP2K1, CLDN11, RPP25, MMP2, FOXP1, INPPL1, CASP2, PSMD4, PRKACB, HIRA, IVD, RPGR, LOXL3, PRKCD, NAPB, SCEL, SCO2, PTPN13, STK11, PPARG, SLC22A1, TPM1, ERGIC1, TLR1, MADCAM1, BRIP1, VDAC3, PRPF31, PROS1, SOS2, SATB2, RAB4A, SYAP1, NLN, GLUD2, PPA1, CTBP1, PER1, SRC, COX7B, RPS26, ONECUT2, EBP, IARS2, TPST1, UTP14C, DIXDC1, RAD21, DCLRE1C, DEPDC1B, PLEKHF2, PPP3R1, PIK3R1, TTC7A, DYRK3, SLC35A3, ARID4B, SLC2A1, BMP2, BCL2, CHST3, SLC30A1, PEA15, PRKAA1, PRSS27, COL11A2, NLGN2, PCTP, TRIAP1, PSMB8, IL6, PDXP, SOAT2, GFM2, VAV2, CHRNE, NPLOC4, PLOD1, PHEX, C4BPA, PENK, LMNB1, BBS4, PHLDA2, TRPV4, PIGL, GLI3, PSMD2, SMPD2, PSMD6, PALM, PSEN1, SLC44A4, RPL35, SYDE2, RAI1, CD81, BCL10, GNRH1, VHL, SNAP25, STK33, OR52E5, SAFB, MYOCD, NPR2, PPP1CA, TMTC4, CNOT2, PIK3CA, VANGL2, RFWD3, CLDN18, MYH11, PYGO2, VNN1, SLC6A9, DOCK10, WNT10B, CD83, SOD2, PANK1, TPI1, CCL4, ARID1B, CACNA1E, FH, ASAH1, PPP3CC, CAPZA2, DACT1, KNTC1, TESK1, TRIP13, TLR9, TLR4, ERCC2, TRIM8, ATP7A, IFNGR1, KLF4, ALOXE3, MYH7, FLII, ZDHHC12, SLC16A2, KCNS1, ELAC2, SLC29A3, PTPRO, RNF8, FAT4, ASCC1, ATP6V1A, FBXO30, SEMA7A, RAB25, SERPINB9, ESR1, MBD5, NOC4L, PIK3CD, HDAC4, PGAP1, PIK3CG, CD40LG, RASA2, FLI1, GTPBP2, TERF2, SAMHD1, LRRN1, CHCHD3, DHX38, NEFL, VAMP2, FCGR2C, GMPR2, ARPC5L, DTNBP1, NAGA, TBC1D24, PSMA3, RPLP1, RPS10, PKD2, GPR143, IQCB1, GPSM2, CD36, CFB, NGFR, PRKAR1A, POP1, MRPL50, ACTA2, ADAM9, RAB9A, TUBB, AGPAT2, PEX16, PECR, RPL35A, PRKAR2B, CLEC7A, STAG2, PSMD7, WAS, RAC2, C3, APTX, SEMA4G, NCOA1, BAZ1B, SDHD, UCN, TRIP4, SLC39A4, SUV39H1, RFPL1, TBL1X

Column: 12920_2022_1306_MOESM3_ESM.xlsx-GO_gene_sets_used_in_the_GSEA-Unnamed_239
Caption: Additional file 3. GO and KEGG gene sets used in the GSEA
Genes (468): SMARCB1, CCDC40, THOC3, SART3, EED, HK1, DDX59, DOCK8, MAML1, CD6, ABHD6, AGXT, RPA2, CCND1, RIPK2, NXN, SYK, WNT7B, SOX4, CAMK1D, ATP6V0D1, UBE2A, PRKACG, TGFBR1, PSMA4, ACAT1, PTPRR, PSMB5, WIPF1, PAX1, PKHD1, PRMT6, UMPS, DYRK3, SOD2, PNPO, PPFIBP2, ADIPOQ, PRPSAP1, CCT6A, PTEN, FRG1, ZDHHC14, TTC7A, EFHD1, STAT4, KLHL9, NDST1, PIK3R1, VILL, OR4X1, RELB, CUBN, COLQ, CDK5RAP3, RAF1, ANKRD27, HTRA1, TPI1, ARHGEF5, RPGR, MYLK2, MBD5, RGMA, RHBDD2, ESPL1, ZBTB16, BCOR, P2RX4, CLIP1, DGAT2, MRPS10, DNAJC13, MAP1B, NOTCH2, VDAC1, RHAG, RNASEH2A, CASK, STAT5B, TAS2R16, PCCB, BDNF, CASP6, RAD51, TMEM67, RCN1, DCPS, P2RY12, NUP98, SOS2, SH3GL2, UCN, ADAMTS10, RPLP2, NFE2L2, KY, PSMD3, TAS2R4, CAPZB, MKRN3, NRAS, DPM1, PKN1, PIN1, SLC30A1, NOL9, SNAP29, PNKP, PPP1CA, HYAL2, RPS3A, PKLR, CDH1, LRP8, STX8, ZBTB7A, RAD23A, SMARCAD1, CDCA7, FLI1, C4BPB, CNOT1, TBCD, RARA, CAMK2G, NDUFS3, CHST3, TESK1, BSND, XPO1, TULP3, KCNK9, SLC25A42, PRKCD, TRAPPC4, CARF, MEFV, NEK1, CFLAR, PRKCE, ANXA11, VPS13D, IRF5, PEX1, MID1IP1, NEU1, PTN, RHBDD1, TNFSF12, ANKRD11, CHFR, PRG4, NUCKS1, SPATA2, CYP19A1, BNIP3L, TBP, JAM3, PSENEN, PKNOX1, BCR, RNGTT, SHARPIN, DHDDS, LMOD3, HOXD13, CPEB4, FAT4, NHERF4, CDC14B, PPIA, CPAP, RPS11, MTMR2, SEC24D, RAB11FIP4, TCF3, PRKCZ, CCL19, VAC14, BRCA2, KREMEN1, NUP133, MKKS, IFT81, AKT2, GPR137B, EXT1, COX15, ECE1, TLR2, IDS, BMP2, SNAP25, TERT, POLR1C, YIPF5, FOXH1, PPP3R1, MIF, CEP290, SLC30A2, NDUFA11, SNCA, GRAP2, RAP1A, DDHD1, CDKN1C, TAF9, AFF4, SRC, OR52H1, ST3GAL3, ZDHHC2, CRB3, RCC2, REST, PRKACB, LZTR1, UBB, PSMD11, YARS2, TMCO6, PLP1, FIP1L1, USP9X, BCL6, HYCC1, IFT122, ISCA1, SEMA4A, MRPL16, RAP1GDS1, TRIM21, P2RY1, RPL27, SKI, ALDH5A1, BBS2, LCMT2, TRIP4, DYRK1A, PPP2R3C, HYAL3, ACTN2, POLR3H, RAB8A, NPEPPS, TMEM70, RAN, PLA2G12A, KCNA1, PSMD2, DRD5, RP1L1, NR1H2, ECHDC1, BCL11A, PIK3CG, PSEN1, TPM2, XRCC1, BGN, PIK3CA, PPARG, GOSR1, BMP3, DVL3, MAPRE2, SLC26A2, CEP135, PSEN2, CNBP, PLEK, PRKAG2, LZTFL1, PRKAR1A, MYH3, LMAN1L, SEMA3E, ZCCHC3, GTPBP2, AQP10, MNDA, CENPF, METTL5, GK, TGFA, SCARB2, LPIN2, SPHK1, DDIT4, CCL5, LRRK1, GTSE1, SIX3, ROM1, CREB3L2, SYT17, NSFL1C, PDPK1, FOXE3, ACSS1, CD151, PRKAB2, PER1, EPB41L5, ATP6V1A, RFWD3, GNE, PEX12, TBX18, JPH3, SLC12A6, INTS1, KCNS2, BCL10, CHMP1B, RFC2, FANCA, PRKCA, CD19, PDGFB, ALS2, AMDHD2, ELOVL6, WNT11, MAPK1, IL1RAPL1, ALG10, ELOVL7, EXOSC4, SDHB, PRSS12, TDP1, LAMB3, THOC5, ABCG1, ABCG8, RABIF, G6PC3, SLIT2, TGFBR2, LRP5, CDKN2C, PCDHGB3, EHHADH, PIGB, ETNK2, FGA, LBX2, HIC1, HIP1R, SFXN1, TG, VEPH1, PLXND1, TMSB4X, PPP1R14A, PRDX6, HLA-DRB1, CEP57, STAT3, PSMD5, MMP2, MYO1E, CRIM1, CPT2, HAVCR2, TCOF1, TUBG1, EHMT1, DNASE1, TTR, ROCK2, RIPK1, CCL4, PPP2R1A, SRPK1, PDE4D, SNRPB, PSMD8, SORL1, KLF5, GBA1, TAF4B, BRAF, TNFRSF14, CFH, DMXL2, SOX6, USP2, GDF15, UNC93B1, SHANK3, PREX1, NTSR1, RAC3, TRAF6, PSMD6, MAP2K2, COX8A, LGMN, TREM2, PDP2, NKX3-1, REEP5, PORCN, PAK2, PLCG2, RSPRY1, PLA2G2A, HPRT1, TNFSF15, MFN1, PHACTR4, CDKN1B, ARID1B, POU3F4, CHD7, MID2, PPM1D, CUL3, PRRT2, TNNI3K, ABCC9, KIF14, BMP7, PTPRC, RYR3, RPL15, SPP1, GPR143, TFPI, PHIP, NEK2, NDUFS4, B3GALNT2, ZMPSTE24, VAV1, SLC30A6, SSTR2, SOX7, AXL, RASAL1, GSTK1, CACNA1D, NME2, LEF1, ATXN2, TMBIM1, ALDH6A1, NOTCH1, WNK1, PTPRS, LDB1, TCL1B, ACTG2, ZNF148, PLEKHA1, MYD88, PHF1, SFPQ, UNC119, CD28, CEP164, CD3G

Column: 12920_2022_1306_MOESM3_ESM.xlsx-GO_gene_sets_used_in_the_GSEA-Unnamed_240
Caption: Additional file 3. GO and KEGG gene sets used in the GSEA
Genes (455): TPM3, BLVRA, CDK5, CDH23, NDUFS7, TGFBR2, CD74, CALM2, EP300, CASK, KIF1B, ABCC9, ADIPOQ, NTN1, UBE2T, TNF, GPAM, CREBBP, PIP5K1A, BAZ1B, RAF1, TPI1, CLDN18, ABCD4, CACNA2D3, KIF15, GLYCTK, MAP3K7, CUL4A, KLRC4, TMEM106B, POLA1, ACOX2, DHX38, PSMD3, THRA, BCL2, PAK3, BMP5, GDF3, HTRA2, USP8, ANXA11, UMPS, PSMD12, KLHL9, IQGAP1, MPO, BMP8B, CBLB, PRPSAP2, TCF7L2, RASA1, BAG3, PLAUR, PHGDH, PRKAR1A, NR2F2, ADAR, GDAP1, RGN, PPP2R5D, ZBTB16, DUSP6, PAFAH1B1, FIP1L1, NOS3, GRAP2, PIK3C2A, ALOXE3, UBE3B, CKLF, SRC, TWIST1, IFT57, MPV17, HUWE1, TGFB1, STAMBP, TNFRSF10B, ABCA3, TMEM100, TXNL4B, NUP214, PPFIBP1, NDUFS3, NARS2, CEP290, PTGS2, PHB1, PPP3CA, BCL11B, GPR65, ATAD3A, XRCC5, SHOC2, SLC25A1, EIF2AK2, NKAP, OR5D16, CAPZA1, MAP1LC3A, TSNAXIP1, HRH4, REEP6, CACNA1B, PIGW, CDKL3, NR1D2, SRPK1, USP47, CYBRD1, UBB, TKTL1, KLHL7, MYO9A, WTAP, DNM2, BDNF, AHDC1, FANCF, DCPS, RAI1, PYCR1, NRP1, PTTG1IP, C5, PLD1, PTPRJ, COLQ, PGAM4, MKS1, SOX4, PLCG1, RPS27, RPS6KA3, CPT2, MMP26, DDX49, AP4S1, NUCLEOLIN, ERCC3, CACNA1E, CLDN5, ACVR1B, SMAD3, HYAL2, HECW2, C19orf12, LPIN3, INPP5E, FBXW9, MS4A1, CACNB3, RALB, HPGD, SKI, CAPN2, TRIM54, SEMA5A, SLC30A3, PRKACA, SEMA4A, PBK, TREX1, VPS11, AP4E1, ATXN1, NIPBL, PDGFB, TRADD, IMPG2, ITCH, SH3PXD2B, ATP8A2, ITGB1BP1, ARSB, MAPK1, MMRN2, VCL, RTKN, PRKAR1B, CDC6, KCNK13, TESC, GLI3, GPR35, SLC39A8, GRIN2A, CNOT2, ETFA, LMBR1L, PLOD3, RPS2, PTPN1, CDK5RAP2, PSMB4, SVIL, TMEM70, MAPK8IP1, AP3D1, DDX6, AFF4, LRP1, PSMD9, C3AR1, CYP26B1, UBE3A, LAMA2, ERCC8, PLP1, TLR4, PRLR, NUP54, DHX33, FANCA, NPHP1, MAN2B1, PLAA, MRPS28, JAM3, PEX19, LFNG, PDGFD, SYNJ2, MAP3K14, DNMT3B, GNPAT, PRKCG, OPN1SW, SREBF1, DOCK7, IDH3B, GATA1, PGS1, PKP2, STX7, DCLRE1B, LAX1, DGAT2, CSPP1, MGAT2, SLC2A1, NDST2, DCP1A, CDKAL1, CDKN1C, SCARB1, CD59, CCNK, RTN4, PRKDC, CPLX1, DIP2B, GSC, GATA2, ASXL1, RNF26, CCL7, RCC2, BCL3, RDX, EXTL3, MYOCD, STAT5B, STAG2, OAS1, TRRAP, TLR8, TBC1D10A, ICOS, LMAN2L, PSMD7, SLC25A20, LDB1, PKN2, TMEM39A, RPS13, KLF10, SLC35H1, RAC1, AKAP1, SMPD1, ADAM17, BST2, TALDO1, GNAT2, MTMR1, SIPA1, DNAJB13, MYH6, BMX, TNKS, HOXD13, MTDH, SNCA, USF1, PICK1, RBM15, LIMA1, PRKAA1, FEZ1, VIPR1, WWC3, ADIPOR2, RPS4X, CCL2, PDE6A, DNAJC5, AP3B1, GOSR2, PPP1CB, FAT4, GMNN, STX11, PDE1A, PTDSS2, CEP152, PCDHGB2, SBNO1, PIGM, IVD, CRYL1, YOD1, RANBP1, TRPV4, SEMA7A, DYRK3, CRLF1, ARL14, FLII, MAPKAPK2, RIOK2, USP27X, SLC25A19, PIGT, TERT, RPL26, ATXN3, FANCB, SFRP1, CWF19L1, MMAB, PTPRZ1, TGFBRAP1, DNAH7, ASB3, COX15, AZU1, RFX3, ACTA2, PIGL, NEFH, DCLRE1C, RFC2, TGFB3, SOX10, GOPC, ABCB4, SH3BP5, NEDD4L, OR52N5, QRSL1, NME1, TBX15, ACE2, PDGFRA, STAC, MST1, BCORL1, PLEKHG2, MPDU1, TOMM7, RAB3A, NUMA1, RIPK2, CCL5, KNTC1, POMGNT1, EIF2B4, MCTP2, FOXC1, TMTC3, PLK1, BZW1, MRPL43, KCNA1, DNAJC11, PLCG2, SRF, NCF1, NOTCH2, HADHA, MARK4, BBS4, PTPRS, GPSM3, GYS1, TRMT1, UCP2, SRPK2, ADNP, WNT11, BAD, SOX12, CUBN, ZMPSTE24, RALA, SCO2, PPP2R2A, RAPSN, LGR5, PARL, SFXN5, THBS1, PKD2, CANX, SS18, SOX6, P2RY6, PSMD4, SMOC1, SIN3A, UBE2B, SNX22, POLR1C, RPS26, SPPL2A, CACNA1H, NODAL, CORO1A, STK4, PIGO, ATM, GHRL, NTRK1, PIGY, ADD1, VPS37B, POMC, MIA, IMMP2L, PANK2, MYH11, NR1H4, TAS2R16, GDF15, PIAS1, RARB, PSMA5, BNIP3L, TRIM25, IFT52, TARBP2, CAPG

Column: 12920_2022_1306_MOESM3_ESM.xlsx-GO_gene_sets_used_in_the_GSEA-Unnamed_241
Caption: Additional file 3. GO and KEGG gene sets used in the GSEA
Genes (458): RAP2A, TIMP1, CASP8, CASP7, KIF14, PRKAR1B, CUL3, ISYNA1, RPS3, TALDO1, FBXW7, POU3F4, BRIP1, AMN, PRKCQ, SLC39A10, PARL, GMFG, SPTBN5, CBX8, EIF2AK2, SLC30A4, ANAPC1, ISLR2, ZNF148, IFT140, TUBB1, ELOVL3, TBL1XR1, CRLF1, ABCB6, CUL4B, RAB4B, CSNK2A1, CCL7, RPGRIP1, HMGCL, MAP1LC3A, CCBE1, TPP2, NBEAL2, ZDHHC11, NOTCH1, VEGFA, RB1, NEDD4L, SLC2A1, ATXN10, SHC3, USF2, WDR41, RPS7, PRKAA1, MSH5, CD69, ARID1B, LMO3, SPTBN2, MOCS2, RANBP2, PDSS1, CACNA1A, PTEN, NDUFS4, SUPT6H, DNAJC3, RPS4Y1, RP1L1, TACC1, NDUFB3, TBCE, ZMPSTE24, BCL6, NUMB, CAMK2N1, THG1L, EXT2, STC1, COL9A3, SRF, TIMM22, PRPF31, TRIB3, KIF15, PIK3CD, ZNF644, TM7SF2, PCDHGB1, RPS27, DMPK, TPM2, TCEA1, PTPRO, NME2, SAMD9L, STX18, CTR9, HELLS, NOTCH2, PCDHGA9, MERTK, LIPE, PSMB4, FXYD1, TRAIP, CD36, TAF6, PLA2G6, ANKRD27, MAPK3, WNT7A, SMURF1, LATS1, TPM4, PLXNA2, SOCS1, ATP6V1A, HGD, MED12, SPOP, NSUN2, VRK1, NDP, GAD1, PEF1, SLC13A3, PRKACB, CD80, SCARB2, PCSK5, SH3GLB1, MFN2, PLA2G12A, GALK1, CDK6, PTPRZ1, TLR4, PGK1, DYRK4, VCP, SRPK2, HGS, HPS1, SOX12, CAPN1, PLP1, CDH2, PTPN2, PRKDC, PLS1, PAWR, P4HB, PPOX, BOK, TIMM8A, SYT3, PRSS12, SPP1, MCM3AP, GPR35, ATP10A, GPRC5C, RELA, UBE2B, LRP5, HACE1, CAPZA2, TGFBR3, WNT2B, RPS14, MTX2, CD38, SF3B1, PDCD1, FBXL15, HSD11B1L, ACTL6B, GPRASP3, PKN1, KIF5A, TLR9, IL33, PSMA6, CCL3, PLAA, SBF1, MYOG, SLC13A5, PHIP, TGFB1, HDAC4, GNPAT, GYPC, SNX3, ARX, BMPR1A, INPP5E, FANCL, ACTB, PSEN1, MRPS16, CKAP5, CXCR4, DDX46, AZIN1, PSMD10, SLC25A23, TRAF6, PARD3, PIP5K1A, IFRD1, CCL8, FGFRL1, RET, CALB1, NRP1, MAPK8IP1, DYRK1A, PRDM5, CDC73, BSND, PRKAR2A, PPP2CA, NTSR1, NR1H2, ABCA1, PSMD4, PRPF39, MYH11, TNFSF4, TBP, KRT20, PDGFC, IDUA, FANCD2, UNC13D, AURKB, TASP1, UBE2E1, RNF113A, PRKCZ, NODAL, LYZ, PSD, FIS1, GDF15, TAS2R10, CHST3, BANF1, WDR19, SAMD9, CFLAR, CTSK, PCCB, FBLN5, EED, PDE6G, GFI1, NR1D2, SNRPB, TSPO, BBS7, TMLHE, PINK1, PHB1, CCL2, NUP93, PHF1, MYOM2, MMP14, C1QC, CHD7, SP1, LRP6, SLC7A10, RGS5, TMSB4Y, CEP135, ISL1, HAVCR2, CD14, KIF11, VPS13C, LAPTM5, TFG, SCT, FANCG, CAPZA1, COG6, ALG2, DENND1C, SDHC, SP3, PDE2A, LMOD3, VPS35, TRIM26, FLI1, PAPOLG, RNASEH2A, CSPP1, CDC42, BAK1, ST8SIA3, CA9, ZP3, TUBB2B, SLC44A4, POLG, PRR11, KIF1B, PEX1, NUP214, DACT1, MAML2, PPP2R5D, GRN, RPL26, KCNK12, PRKAG3, CENPF, PRKCE, TOR1A, ADAR, OR52N2, ZYX, DMD, IFNGR1, OR8H3, ABHD5, COL4A2, GPC3, CD177, PTGES2, NUP188, PSMD5, KLRC4, SLC18A2, CD81, RPP21, DCC, DDC, MTMR9, PKD2L1, ACD, FKBP14, CDKL5, FUS, ABCG1, CAT, CNTNAP1, PPFIA4, DUSP22, C19orf12, CAV1, SLC35B4, SYK, CREBBP, GBA1, SUCNR1, NCK2, SLC39A4, PRCP, CCDC22, SFRP2, HUWE1, CFB, AFF4, SH3PXD2A, TRIM56, CEACAM6, DPPA4, ZNF81, XYLT2, MDM4, UBL5, RAC1, RIPK1, MAP4K4, ORMDL3, ARRDC3, RREB1, RAI1, RAC2, SIX3, EHHADH, PLD2, HYAL2, MAP3K7, RAB27A, CD34, PREPL, BYSL, RRAGC, VPS37C, LSR, PSMD8, RDX, SLC11A2, DHDDS, RSPO2, ARID2, SH3BP5L, INPP4B, VDR, ACHE, CALM3, PKLR, PRKCA, TNXB, UACA, ATP6V1H, GSTO1, ATP6V1G1, PHGDH, BTK, VAMP3, C4A, RNASEL, YTHDF1, OCRL, PPP2R3C, CHRNA7, IRF2BP2, BAZ1B, TUBB6, TRPV4, SCN5A, MKS1, NAGA, CAPN3, REN, PKP2, SDHD, TNFRSF10A, MINK1, COL9A1, ATP6V1B1, SLK, CRLF2, BCL10, PML, OPA1, CALM1, BMP6, TRAPPC4, THSD4, PRTN3, PLEKHF1, CORO1B, SYNE2, SCARB1, LDB2, SIX4, CDC20, PDGFB, MADD, CPAP

Column: 12920_2022_1306_MOESM3_ESM.xlsx-GO_gene_sets_used_in_the_GSEA-Unnamed_242
Caption: Additional file 3. GO and KEGG gene sets used in the GSEA
Genes (448): UNG, PIP5K1B, PSMD11, PLP1, PHLDA2, NSFL1C, NOL10, BRSK1, NR1D1, HDAC4, RSPRY1, KSR1, HMBS, PSAP, HIF1AN, PRKAR2A, SOS2, CDH26, NRCAM, AVP, SAV1, MTFMT, CACNB3, DACT1, PLN, TRIB3, PIGV, TMEM43, FANCE, FGFRL1, PRKACA, CUL4A, TSPAN7, FLNA, CHKB, DHX38, PPM1D, SLC2A4, RPS15, DPF2, ACAD10, OSTM1, CCR2, ZC3H12A, SLC10A7, EEF1A2, PELI2, EEA1, NOS3, DGCR6, DYRK1A, MDM4, B4GALT7, NF2, SERPINA7, LPIN2, RUVBL1, SENP2, SH2B1, PRDX6, PKN2, TCP11, PRDX2, IDS, CAPN2, TMEM67, TGM2, BCL2L1, TREM2, PCCA, KY, TIAM1, SPN, ABHD10, RND2, POLR1D, SON, ACTN2, PEX26, ACLY, CDC5L, ATXN3, PSMD10, DUSP11, CPT2, PLOD3, RUNX1, PRPH, PDGFRA, ECM1, DMAP1, CAPZB, CD40, CASK, SEMA3G, MME, GDF5, RPS20, HDAC8, PHB1, CAV1, TEK, TMEM88, CRADD, SDHD, PARD6G, SLC29A3, MAGEL2, SLC4A7, RCSD1, TAP2, OPRD1, ELOVL4, HMGA2, PPP2R3C, TINF2, CD1A, STK11, ENPP1, RRM1, BCCIP, EZH2, SPHK2, ACVR1B, SART1, ALS2, PLEK, TBX3, PRKAR2B, ACTB, LANCL2, RLBP1, ASXL2, PIK3CA, BMF, NUMA1, PANK2, PLAA, HTRA2, BMP7, UBE2L6, ANTXR1, AGPAT2, BCKDHA, C4BPA, PDE4DIP, FANCL, PHEX, EXT2, SOX18, NTRK1, WDR19, MYL2, PTPN11, PIGO, DCX, TCIRG1, WT1, FANCA, SOX6, LAMB2, BIN2, PSMD7, CST7, STX8, SPIRE2, NF1, PDGFRB, DNMT3B, HPS5, SLC16A2, STAMBP, NPR2, GPSM3, PSAT1, ARSB, KIF2B, CASP3, RPS3A, TRPV4, PTPRJ, RAF1, MYD88, SLC2A1, CD79B, TMPRSS13, FADD, RFPL1, TALDO1, SARS2, DUSP16, TRAPPC4, RAC1, RAB1B, PSMD13, KRAS, TBK1, PNPLA4, FBXW7, PHF2, NRP1, TWIST1, RFC2, PLA2G7, FANCF, EPS8L3, PSRC1, CCL4, PARL, FARS2, PTPN6, FSCN1, ODC1, NPM1, CALM1, CALB2, WARS2, MECR, PSMD5, COL12A1, TMEM100, CYP19A1, RANBP3, G0S2, ATP6AP1, RAPSN, AURKAIP1, LDB1, TAS2R14, PARK7, TDRD1, CHST3, CUTC, CHD7, MBTPS1, BAX, PLXNA1, CKAP5, WDR4, PPARD, TRPV5, RAC3, SLC6A4, DAZAP2, ZNHIT3, ZDHHC2, AP3B1, ABCG8, MRPS18C, PTGER4, TRAT1, WNT1, NOTCH2, FRRS1, ADNP, TSEN54, RPL31, OR5T3, CCL5, CACNG1, SH3GL2, PTGS1, MRPL20, PSMD9, BCL2, SKI, CCL13, TP53, PSEN1, ALKBH5, TP53INP1, SLC26A2, PSMC1, CSNK1G1, LAT2, ALMS1, TIMP2, PIN1, UPF3B, NDUFS7, SLC25A19, OGDH, INTS1, CUL4B, LRP8, PDE2A, VPS53, RANGAP1, GALNS, FXYD3, EPB42, SRC, SYNJ1, USP7, CBR4, ESAM, BAIAP2L2, TCF4, TAP1, MYO9A, CASP8, LIG4, CEP63, ZBTB16, ARHGAP15, VEGFA, BID, EBF3, ATP7A, CALM2, XRCC3, BAP1, ZFP36L1, VPS16, CCL8, TRAF6, FKRP, ISCU, SNCA, SCO2, KREMEN2, EP300, RPS5, MAPK1, RBCK1, CRYL1, CTDSP1, TGFBR1, TFAP2A, RPS6KB1, PPFIA1, VPS11, PPP3CA, BIN3, CEP135, NOTCH4, LRTM1, HSD17B7, NDUFS2, CEP350, TIA1, EED, ARG1, SUSD2, FRAS1, MCCC1, RNF113A, AXL, PEX14, ACVR1, METTL3, NUP88, PSMA7, MRPL16, LRP5, C1QBP, TNFRSF1A, BMPR2, PARP9, JPH3, PDPK1, TRPC5, PNKP, PLS1, CARD9, PDE6H, SLC7A5, SLC25A22, AHR, KLF13, GDF3, NEUROD2, LTBP4, TACR1, VDR, ATG5, DSG1, IFIH1, BTRC, PRKCZ, AP2S1, ADAMTSL2, ZNF81, XPA, CAPZA2, SBDS, PRKDC, SDCCAG8, MAD2L1BP, SPTBN4, COX7B, PAK1, GBA1, PDE4A, VDAC1, PSMF1, TEAD1, SUZ12, ALDH1A2, BANK1, NEK4, ZDHHC4, CDK5R1, SEC24C, RING1, RDX, PEX3, PEX16, CAMK2B, PRSS12, NHERF2, RAB11A, OR52E6, NEFL, FBXO30, CD74, PRKACG, CACNA1B, SPI1, EIF4G1, SMARCD1, SPAST, CSPP1, PSMB9, SAFB2, PCDHGA10, MAPK7, TAF6, CD86, COG6, PRKAA1, PTAFR, ROCK2, UBE2N, GALNT4, CROCC, WFS1, MSN, ECE1, SRI, SRP9, HELB, GSC, PPP2R1A, FOXJ1, CD3E, NTHL1, CDC25C

Column: 12920_2022_1306_MOESM3_ESM.xlsx-GO_gene_sets_used_in_the_GSEA-Unnamed_243
Caption: Additional file 3. GO and KEGG gene sets used in the GSEA
Genes (433): AHDC1, YTHDF1, HDAC3, TRIM63, TACR3, PSMB1, ERCC2, TRRAP, GTF2I, PRKACB, MERTK, TREM2, NFATC1, DNAJC1, PLP1, PTEN, CDKN1C, LATS1, HIRA, ACSBG2, MEIS2, FSCN1, CDC6, ZDHHC7, PICALM, PRKAA1, PIK3R1, TWIST1, TAF9, GMFG, MID1IP1, TCF3, VPS25, PRKAR1A, RFC2, KLHL7, TAP2, APLN, SAXO6, MBD5, INS, XYLT2, CFC1, PPIA, B4GALT4, NOTCH1, SESN2, TIMP4, RBM8A, BCL2L2, SNX1, CTNNBL1, SREBF1, DDA1, ACBD6, PSMD10, CALCA, PTGS2, MRPL16, SLC25A1, CCL7, TCIRG1, NRP1, SOX4, SERPINE2, DST, PDPK1, PIM1, SRI, PSEN1, ERLIN2, RUNX1, ATG16L2, SYNJ2, OVGP1, BLK, MRPL20, ZC3H12A, IARS2, PSMD8, PRKCZ, AMIGO1, STK3, DEGS1, TNFSF15, GBA2, NHERF1, RHBDF2, KLF4, PLCB3, BCOR, MAPK1, NOG, XPO1, ANKH, CITED2, LSM10, SCOC, ZDHHC3, MAD2L2, PIGW, PTPN11, NDUFV2, PDE1B, SLC25A19, CHD9, TGFBR2, PPP2R3C, TNFRSF1B, SLC4A8, PSMD11, ANKRD55, SLC2A9, NEU1, C4BPB, YWHAH, TBX6, PLOD1, CCL13, RPS27L, VCL, SLC29A3, CYCS, PDE3A, PROK2, SAMHD1, RGR, PPP1CA, RPS4X, ARID2, PMAIP1, ZFYVE16, SCO2, PHF5A, IVNS1ABP, ACTB, TFDP1, CD40LG, MON1A, PARD6B, FBXL8, CAPZA1, PCDHGA9, LMBRD1, FBXW9, PLSCR1, RTKN, MRPS28, GPR35, DOCK6, FBLN5, LIN7C, RIN2, HLA-DRB1, HOXD13, TMEM9B, RAB1B, MKS1, FZD6, SPN, MBD3, PSMC2, RORA, TESK1, BAX, CD2, AP1S1, DARS2, STX7, UNG, MCTP1, RAB11FIP3, TUBB6, TYROBP, TEX12, PSMD12, SIPA1, DDI2, VEGFB, TYRO3, HADHA, GATA4, ANG, PPP1R8, TALDO1, EIF4ENIF1, CASK, CAMK1D, CLCN7, TFRC, BMP8B, RBX1, PLXNA2, BLM, RFX2, ATP6V1B2, APOA1, NTF3, RAB25, CALM3, AFF4, ZBP1, RPS16, PAX4, LBR, ZNF207, CCDC28B, RERE, YOD1, DNAJC19, BDKRB2, SOX10, CTDSPL2, STC1, NDUFAB1, PLCE1, PRICKLE1, CCS, PARK7, TLR2, HYAL3, RIOK3, ARHGEF7, PITPNM1, MFSD8, ARHGEF2, S100A11, POLG, DOC2A, ENPP3, PRKAR2B, SLC38A1, HERPUD1, CASP9, LYN, SATB2, NGLY1, SENP2, CCL5, BRPF1, AHNAK, CYSLTR2, LRP8, SKIC8, ERCC6, MAP2K1, PLAG1, CENPF, PEX12, NT5M, GNRH1, GPR65, KCNA1, MYO1A, SMARCD2, GTF2E2, ATXN2, MEF2C, CARD9, SPAST, RIF1, EXOC6, PPP3CA, LRRC8E, BBS7, TRPC6, ATP7A, NSD1, BARD1, AGRN, HPRT1, SLC9A1, OPRM1, PCNA, CYP27B1, MFHAS1, HDAC9, CORO7, CASP8, VGF, HIBCH, STX1A, PRRT2, TSC1, ZBTB20, MYOCD, PLXND1, ARSB, PLXNA1, PAF1, WARS2, CNOT2, SBDS, VPS33A, HDAC4, RRM2B, VIP, NIPBL, KIF1B, CAPNS1, FKRP, FEZ2, PRKACA, RAI1, MKKS, CPT2, TSEN34, CHST3, ZNF462, EDEM1, TFAP4, CD79A, CHKB, CLOCK, FGF23, FLI1, SMAD4, NDUFA9, SH3TC2, CLEC4A, EIF4G1, MPZ, SMN1, SPTLC2, RPS6, NDUFC2, LRRC59, TRMT1, TBX18, XRCC2, CUL3, RPS6KA4, GOPC, OR5M9, PBK, TNFSF8, CACNG1, FAIM, AK2, ODF1, CCL14, REEP6, PALM, IQSEC2, METTL3, SHOC2, HLA-DPB1, ENPP1, PLN, RNF34, POU3F4, ARHGAP19, RASA1, WDR1, CEP170, UCN, SCCPDH, RPGR, MMP14, HADHB, MYOZ1, SPTA1, CDK5R1, RNF103, NF1, FANCL, CAPN2, BANF1, PKIA, VAMP4, BAZ1B, TSPO, PPP1R9B, SKAP1, PUM1, CD80, PTK2, SH3BP5L, APOL1, ARID1B, RBM19, PRTFDC1, CD248, EHHADH, CCNB1, WNT2, SHANK3, DNAJA3, NR4A2, NOTCH4, ALDH5A1, DACT1, OFD1, SLC13A5, TGIF2, MFAP5, PRKDC, OR52E4, SCARB2, RAD23A, REST, PSME1, NTRK1, GHRL, CXCR4, MAB21L2, CELSR1, CD36, SEC61A2, PSENEN, PDE4B, C1QBP, SON, TNFSF12, MTHFR, WNK3, AFG3L2, ZFP36L1, PIGO, BCL2, PARD3, CHD7, GAD1, SLC8A1, TGIF1, PLA2G6, NOX4, RAF1, TMEM126B, CRTAP, EMD, SCYL2, BUB1B

Column: 12920_2022_1306_MOESM3_ESM.xlsx-GO_gene_sets_used_in_the_GSEA-Unnamed_244
Caption: Additional file 3. GO and KEGG gene sets used in the GSEA
Genes (438): SNX2, SLC39A10, CRB2, SEMA4G, POMC, DARS2, IL2RB, RBM8A, TYROBP, SPRY4, BAZ1B, DNMT3A, SNAP29, CDKN1B, PRKDC, CCL14, JPH3, ATXN2, WNT7B, PSEN2, SIRPG, CHD7, CYB5R4, PRKCD, PLA2G10, PTS, ANKRD7, LRP5, SLC11A1, DLC1, RNF26, UCP2, ERCC6, PPP3CB, CUL2, FOXC1, CSPP1, SRF, INPP5E, ARRDC1, FEZ1, DTNBP1, CD47, PSMD12, GDNF, DGKZ, SP3, UTY, PPP1CA, NPFF, CYP26B1, RNF14, EIF2AK4, ZDHHC7, CD86, PUS1, AKR7A2, PLXNA2, SLC2A1, NSDHL, NAGA, THBS1, PANK2, MBD5, YWHAZ, NTRK1, CD81, CXCL12, CAPZA2, PSMD7, TFRC, TBC1D24, TTC19, TREM2, MBNL3, DYNLT1, NIPBL, EBP, TFE3, PRKCA, CAV1, PIAS4, THRA, ACOX2, PTK2, DUSP26, NFATC3, LIPA, HSD17B12, TFPI, NCK2, PHF6, TTYH3, SMAD7, TXN, IL27RA, HDAC3, SDHD, U2AF1, PICALM, DHX34, RPS7, DHTKD1, EZH2, PSMD9, PPP2R5D, CYP19A1, CAPZB, BDKRB1, RPS17, SLC39A14, PDGFB, F7, PCDH9, HERC1, NGLY1, PLCH2, GLB1, OR52E5, COLQ, HAVCR2, FKBP10, HRAS, AMN, NR2E1, MRPS18A, CD244, PECAM1, GRK1, ANAPC1, IER3IP1, PPP2R1B, PSMB2, PPP6C, PTPRF, RAD51C, RYR1, FAT4, RPS4Y1, MEGF8, NEU1, CD74, SNRPB, NPHP1, SGCE, NPM1, OPA3, PSMD11, EIF2S3, KRIT1, BTK, ASXL1, OPRM1, PIK3CA, KIAA0319, GNS, TMEM59, CPT1A, JUP, BCL2, MRPS34, PIK3CG, LDHA, PLXNB1, GTPBP6, TLR10, DMPK, YY1, CD19, PSRC1, JPH2, ZNHIT3, CD38, JMJD1C, ZMYND11, PTPRC, SOX18, FANCF, MATR3, RAN, P2RX3, RTN2, SAMD9, TRIT1, QRSL1, SNCA, CCND1, RUNX3, DNAJC19, PDXP, SEMA3E, CALM3, TBCD, ODF2, CHD6, NXN, RALA, PRKACB, MERTK, MYH3, MTMR3, ZNRF1, CAMK1D, PAK2, MYADM, CC2D1A, MAFB, VPS33B, TRPM4, LMOD3, EP300, SPP1, ATP7A, ERCC3, VEGFA, RDH12, RELB, DYRK1A, MMP14, PCDHGA6, IL11RA, LIG4, TCF7, USP42, RNF135, TMEM38A, PIP5K1A, MTHFR, PRKAG3, PHGDH, YWHAE, BAX, NTNG2, TINF2, RNASEL, CEP290, PRPF38B, TBPL1, SAMD4B, KCNAB1, CDKN1C, CYFIP2, MAP3K14, STX1A, STK4, CCL8, NDUFA12, PML, IDS, SFRP1, SCNN1D, PSEN1, MAP2K5, POLA1, RB1CC1, ADIPOQ, SAMD9L, NDUFA11, ACSL5, SLC22A17, RPS27, RTN4R, DOC2B, MAPK1, EVL, ORMDL3, AVP, PDE2A, SLC3A1, BACH2, SMARCD3, SDCCAG8, UBE3B, NLGN3, CASQ1, IL18RAP, MTMR8, RXRA, TBC1D5, FCGR2A, PSMC3, SLC25A12, ACSS1, B4GALT3, ALS2, PRKAG2, MYO1C, TAOK1, NAT8, TNFSF10, MYH7, PPP3CA, FLI1, ACTL6B, MIS12, ARX, LRBA, ARSG, ITIH5, ATP6V0C, SIX4, CDK5R1, RORC, SRC, ALDH6A1, WAC, LRSAM1, LAMB2, AP2M1, PXN, PSME2, SLC6A2, RGS2, PPARD, ITCH, ARHGEF10, PKP4, PHOX2B, ROCK1, STAT3, PAX2, PIGL, MAPK3, TMEM106B, AURKB, OR5M10, CD1D, ADAMTSL3, HELLS, AP4E1, ARHGAP9, ENTPD7, SNX6, TSC2, SIL1, NPC1, RPS6KA4, FGF3, SCN1B, COL10A1, NDFIP1, IFT52, PRKACG, PPFIA1, UNC119, PLXND1, TRMT5, ITGA6, GRIP2, GOLPH3L, GPRC5C, TTN, FOXP3, MIB1, TWIST1, TRAF1, CD79B, FH, USP8, USP4, CDH1, CUL4B, DVL1, P2RX7, C5, RCC2, LAS1L, GHRL, RAD23B, SERPINH1, FANCE, SLC16A2, WNT2, TAF11, BCCIP, SMN2, PIGM, SUV39H1, RFX3, SERPING1, RHBDD1, MME, EIF2B1, CLEC7A, CCL16, DPM1, PRNP, EGLN1, SNX27, FZD5, TGFB1, SORL1, ARF1, CDC6, ABCC6, TRAPPC4, JRK, STXBP1, NEXN, PDE7A, TRIO, APBA3, ROM1, KLHL7, ELMO3, MAP2K6, SPIRE1, STX16, CAMK1, MAK, GTF2E2, CDC5L, PRKAG1, PRKACA, PDCL3, VWF, PDE4B, B2M, TMF1, PARN, KLF4, RBM22, AURKAIP1, MRPL2, BRWD1, CALM1, FOXH1, ALG9, PLCB4, TRIP12, GNAQ, CAD, RPS29, PRKCZ, BMP7, TOX, RELA, SDHA
